Gene lists read by software from the paper's tables and supplementary files (Rummagene). Names were converted to human gene symbols, whatever the organism studied; row order is not kept.

Genes (7): PMAIP1, CDK1, BBC3, CCNB1, GAPDH, FAS, CDC25C
Column: ott-10-483.nxml--Gene_name
Caption: results were normalized to glyceraldehyde-3-phosphate dehydrogenase. Primers used for target amplification are listed in **Table 1**  Primers for real-time polymerase chain reaction analysisGAPDHPANDARFASNOXAPUMACCNB1CDC25CCDK1

Paper: PMC5268331
